Paper: PMC5351611
Source: Rummagene, which extracts columns of genes from supplementary tables. Genes are given as human symbols even where the study used another organism, and not in the table's order.

Column: oncotarget-08-6043.nxml--Gene; oncotarget-08-6043.nxml--Unnamed_0
Caption: and ovarian cancer MMR-proficient cell lines showed no mutations in the analysed genes (Table **2**)  Number of MSI positive (MSI) and negative (MSS) prostate, colorectal, endometrial and ovarian cancer cell lines with mutations in the set of MSI target genes in PC346CCNOT1DAB2IPPRRT2TTC3CEP164PHACTR4TROVE2ZFRMLL3ANLNANUBL1EPRSKCNMA1PDS5ASFRS12IP1TSHZ2USP42
Genes (17): CNOT1, KMT2C, ANLN, PDS5A, ZFR, TTC3, SREK1IP1, DAB2IP, CEP164, EPRS1, KCNMA1, TSHZ2, USP42, PHACTR4, PRRT2, ZFAND4, RO60
